Source: Rummagene, which extracts columns of genes from supplementary tables. Genes are given as human symbols even where the study used another organism, and not in the table's order.

Genes (32): MRLN, SAA1, TPPP3, RRAD, RSPH9, DYNLT4, TEX26, LXN, TMEM190, DNAAF4, HES1, FAM81B, LCN2, SPA17, SAA2, SAA4, RIIAD1, CFAP210, CFAP141, BPIFA1, LAP3, DAW1, CFAP126, IFI27, CIMIP1, DYDC2, COXFA4L3, CFAP144, ROPN1L, LRRC23, MNS1, C11orf97
Column: media-1.pdf-0-Unnamed_0

Genes (35): CTXN1, FOXJ1, CIMAP1B, WDR54, DNALI1, SMIM22, CFAP299, CFAP300, OMG, PIERCE1, CFAP36, LRRC10B, DRC9, CFAP95, PSENEN, SCGB3A1, CFAP298, CFAP90, CFAP53, GDF15, KIF9, H4C3, ECRG4, ANKRD37, CALML4, IDH2, DRC2, RSPH1, HOATZ, CCDC74B, STOML3, PCSK1N, IFI6, PPIL6, CAPSL
Column: media-1.pdf-1-ENKUR

Genes (35): CCDC146, STMND1, PIH1D2, ATF7IP2, DYNLT2B, SLAIN2, TUBA4B, FAM229B, SPMIP6, CFAP276, H1-2, IFT57, LIAT1, SCGB2A1, RAMP1, SPATA17, SPAG1, CABCOCO1, CIMIP6, MORN2, TTC29, CIBAR2, IGFBP7, ZMYND10, RUVBL1, SNTN, RSPH4A, FGGY, DRC10, TEX9, MAP1A, IFT74, HSPA1A, MORN5, CCDC74A
Column: media-1.pdf-2-APOO

Genes (31): TTC12, RIBC2, FANK1, DPCD, CCL15, CES1, TUBA1A, NME5, ODAD2, ODAD4, GON7, HSPBP1, PPP1R42, NDUFB1, IFT22, CETN2, AGR3, GSTA1, FAIM, COPRS, SPAG6, C22orf15, LDLRAD1, EFCAB10, AKAP14, OXTR, METTL27, DRC8, DYNLRB2, BBOF1, CCNA1
Column: media-1.pdf-3-EFCAB1

Genes (37): CCN2, ZFP36, MRPL23, CFAP221, CCDC78, MSH3, CIMAP3, ANKRD66, TEKT1, CRACDL, PACRG, LRRC34, FAM216B, MUC12, RUVBL2, REC8, C11orf16, NPHP1, CIMIP2B, CFAP184, CLDN4, SPAG16, WDR38, DNAI4, DZIP3, LRRIQ1, STK33, CFAP45, ARMC3, AK7, ST3GAL6, CC2D2A, DNAI7, MT-CO1, LRRC46, OSCP1, DNAAF11
Column: media-1.pdf-4-TCTEX1D1

Genes (34): TMEM107, BSCL2, CLIC6, C1orf87, CFAP73, FDXR, DNAH12, EFHB, ATP5ME, MYCBP, UBAC1, SSB, C20orf96, MRPS31, IFTAP, EPPIN, CRIP1, SAMD15, ENDOG, MAP9, CENPM, AHSA1, RFX2, LRWD1, KLHDC9, SOD2, LCA5L, CFAP263, STX2, LRTOMT, CNIH2, TRIP13, SAXO2, HSPH1
Column: media-1.pdf-5-CCDC153

Genes (35): PPOX, SPEF1, B9D1, FBXW9, CBY1, NME7, NR2F1, SNRNP25, FILIP1, CIRSR, NDUFA3, LCA5, HACD4, DRC3, CCDC33, CCDC160, DNAL4, DNAAF6, APOBEC4, VPS13D, CSPP1, CATIP, C12orf75, PRR7, NUDC, ZNF688, CFAP206, SPATA4, NQO1, CCDC34, IQUB, DNAJA4, IFT43, RARRES1, DRC1
Column: media-1.pdf-6-ROMO1

Genes (36): AK1, ACYP1, MAP6, CFB, IFT81, STOX1, MS4A8, NDUFA1, CKB, DNAI1, GCC2, FBXO2, KIFAP3, CAPS, LRRC61, ABHD2, AKR7A2, RIBC1, SPATA6, HLA-B, FBXO15, IK, RPA3, DNAI3, POLR2I, CFAP44, MORN3, GSTA2, UCP2, CD164L2, UFC1, B9D2, DPY30, REPIN1, IFT27, CLDN3
Column: media-1.pdf-7-TTC26

Genes (35): DCDC2B, UBXN10, SMYD2, SMKR1, LRRC49, PPP1R15A, LRRC73, TMA7, NICOL1, KATNAL2, CFAP52, MPC2, ZMAT2, SPACA9, TTLL10, COX17, IFT46, GPR162, TMEM212, VCF2, MEIG1, CFAP77, ROPN1L, PLAC8, SYT5, SAP30, BAIAP3, DNPH1, NUCB2, PLPPR3, ARMH4, DIXDC1, CFAP43, ATP5IF1, RPP38
Column: media-1.pdf-8-PKIG

Genes (35): PPP1R14C, ZFHX2, C6orf118, DYNC2I2, TCTN1, HMGN2, DNAJA1, TMEM231, BUD23, COQ4, CENPS, C7orf57, KCNRG, ERCC1, CEP290, CFAP161, ARFIP2, EFHC2, SRD5A2, JOSD2, MIPEP, PET100, ANKMY1, HLA-DRA, CARS1, GLIPR2, MAPK8IP1, KIAA2012, MSMB, LRRC71, TSNAXIP1, CALM2, DNAI2, CNTRL, STAU1
Column: media-1.pdf-9-LINC00467

Genes (33): C22orf23, IQCB1, SNORC, FABP6, C6orf52, CFAP119, TSGA10, MT-ATP8, RSPH14, DERL3, BUD31, RBKS, IFT88, UGDH, PSMB10, C2orf81, SLC25A4, SMIM41, RIPOR2, ATP12A, DYNC2LI1, CCDC181, FAM47E, DYNC2I1, EFCAB11, SPATA33, ISG15, PSME2, FUZ, BASP1, RPGRIP1L, ACAT1, ERICH3
Column: media-1.pdf-10-NDUFAF3

Genes (34): RGS22, SPATS2L, DNAH2, NDUFC1, PHTF1, LPAR3, CIB1, TEKT2, RPS29, HLA-DRB1, MX1, ADGB, MUC13, RARRES2, H2AJ, TIPE1, MUC15, EIPR1, MNAT1, IRF9, MRPS33, NELFE, DMKN, ENKD1, SPAG8, ZNF487, FOCAD, CFAP96, GLB1L, ITGB3BP, TMEM232, ZMYND12, CFAP107, CCDC81
Column: media-1.pdf-11-DRC7

Genes (36): SLIRP, PIP, CDKN2A, HINT2, PLSCR1, GSTO1, SSBP4, NMI, POLR3K, NAT1, DYDC1, RPGR, COL28A1, DTNA, BTC, LKAAEAR1, MAP1B, CCDC17, P4HTM, MINDY4, HAGHL, MT-CO2, CIBAR1, DALRD3, CCDC170, KRT7, ARMC2, KIF19, CYP4B1, KIF6, TM9SF1, NEK11, DUSP14, SMPD2, SMIM5, CFAP58
Column: media-1.pdf-12-TP53TG1

Genes (35): IQCK, CCDC82, CCDC148, RBIS, PLAAT3, TSTD1, CCDC66, MICOS10, RAB36, S100A6, CD74, DCDC2, RPL38, CCDC138, WRAP53, CFAP91, MAP3K19, CFAP65, DZIP1L, HSD11B1L, TMEM14B, TZMP1, SPEF2, PALMD, TOMM7, BBS5, PLCH1, DNAH10, CFAP46, CYGB, CENPK, ANKRD42, ANKRD26, SPATA7, DNAL1
Column: media-1.pdf-13-LINC01091

Genes (34): PLA2G10, SULT1A1, SYTL3, HSBP1, CHCHD5, PPP1R7, ZDHHC1, TSPAN1, ZNF106, IFT54, PIN1, CFAP20, CTSS, KIF3A, GTF2F1, MOK, DEMA1, DRC5, HEBP2, STOML2, SLC51B, GAS2L2, DRC4, ODAD3, CFAP100, STPG1, SLC22A4, DZIP1, C21orf58, TCEAL3, PLEKHB1, CEP83, TMEM256, CFAP92
Column: media-1.pdf-14-CEP162

Genes (37): TUBB4B, RHPN2, PAIP2, TP53AIP1, SURF2, TOGARAM2, SNAPC1, MRPS21, YWHAH, SELENOW, BOLA3, PTGES3, DNAJB13, PSME1, CCDC13, ZNF474, ARL13B, MAPRE3, NGRN, DNAAF3, C10orf95, VDAC3, MRPS18C, CHORDC1, SLC44A4, MAP1LC3A, IL5RA, ZCRB1, ZNHIT2, PRR13, PPP1R36, PCYT2, CYSTM1, FAM174A, MRPL18, ALOX15, FAM86B1
Column: media-1.pdf-15-UBXN11

Genes (35): IFT172, AGBL2, TMEM154, ARF5, DYNLT1, GLT8D1, IRF1, ANP32E, ATP6V1D, NOL7, PPID, TRNAU1AP, ADGRE5, MYB, CLMN, GABRB3, DHRS7B, CCDC69, CLDN9, SPATS1, DNER, TCF7, NAA38, PLEKHA4, DTHD1, TEKT4, PPP1R16A, TFPT, MED25, KRT23, DNAAF10, EBNA1BP2, DNAH6, ATP5F1E, MRPL47
Column: media-1.pdf-16-NAA20

Genes (32): MCAT, FLACC1, VRK3, IFT38, CDHR4, SOCS3, ARHGAP18, SAXO4, CROCC2, SYBU, ISCA2, VMO1, SAT2, SMIM19, DNAAF8, CACNG6, DDX3Y, IFT25, C16orf46, NDUFB5, PHGDH, MMP24OS, PTPMT1, LYSMD2, MYO1D, CFAP410, KDM1B, MTIF3, WFDC6, ENO4, NBL1, EIF1B
Column: media-1.pdf-17-C6

Genes (32): DENND6B, IFIT1, TUSC2, ADH1C, MEAF6, GBP6, TRPT1, COX7A1, HHLA2, EFHC1, EIF2S2, STYXL1, SNRPG, NDUFA8, STIMATE, CFAP47, CIMIP2C, IDNK, AGR2, ABHD11, OCEL1, NUDT7, HMGN5, NUDCD2, KIF3B, MRPS24, H2BC5, SCG3, SUGT1, MGMT, ORAI2, INO80B
Column: media-1.pdf-18-CHIC2

Genes (36): CDKL2, F5, SMIM26, WDR13, CDS1, MORN1, KRT8, PCBD1, TMPRSS3, CCDC121, FHAD1, B3GNT7, SUDS3, ABCC6, SPATA18, TJP3, TCTN2, MAK, TMEM254, MFSD2A, CDC26, GAS7, BBIP1, SF3B5, CALM1, LEKR1, SAXO6, NDUFA6, CFAP57, POLD2, FAM184A, CCP110, BCAS3, GLO1, TRNP1, CST6
Column: media-1.pdf-19-NHLRC4

Genes (30): JHY, ZNF584, COX7C, SLF1, EHD4, S100A9, CCDC125, TM7SF2, TBCA, THOC7, LRRC36, TSEN34, ACAA2, DHX40, PITPNM1, NDUFAB1, ID4, BANF1, ADIPOR1, C10orf67, ST6GALNAC6, IFT122, RPS27, DEUP1, ZC2HC1C, IRF2, KATNB1, IFT52, MRPL52, IFT20
Column: media-1.pdf-20-ADH6

Genes (33): HSPA8, DGCR6L, TRMT10A, METRN, PSMB9, MAGIX, AZIN1, HAGH, ARMC9, PDLIM4, CSTPP1, AKNA, SNAPC5, RBM38, SMAP2, SCPEP1, FAM3D, AK9, PYCARD, SLC4A8, ZBBX, CKLF, RRAGA, ODF2L, ZCCHC10, DYNLRB1, BBS12, LYPLA2, ATP5PD, SEC14L4, FAM161A, MYLK3, BAD
Column: media-1.pdf-21-DZANK1

Genes (33): LACTB2, LZTFL1, GRAMD2B, NSRP1, UBE2V1, UNC119B, USP2, PRR29, IRX3, CGN, HMGB3, ENOSF1, ATP5MF, ERCC3, HMGB2, GBP1, MGLL, CFAP251, CATSPERD, NME9, RFXANK, SLC16A12, SLC34A2, CEP19, IPO11, EML1, JUNB, PPP1R9A, RPL37, ST8SIA1, PRXL2C, CCDC28A, SEC14L1
Column: media-1.pdf-22-DPM3

Genes (33): PRR15, AMZ2, UQCRQ, PECR, TXLNB, CFI, MRPL57, INTS10, GOLPH3L, ABHD12B, ACAP1, MT-CYB, RNF32, NEK10, CFAP97, MRPL33, C11orf52, FBXO36, MKS1, MT-ND3, MDH1B, RCAN3, AKR1A1, C6orf132, AGBL5, TRMT1L, CWH43, UQCC5, TXN, MED31, DBNDD2, PYCR2, CFAP74
Column: media-1.pdf-23-NOA1

Genes (35): NAP1L4, ZC3H6, STK16, DNAJB4, RAB11FIP1, EIF4EBP3, RTP4, RPL31, MRPS6, SH3YL1, NDUFA7, PDCD5, NKAP, CEP89, C8orf76, ULK4, ALDH3A1, CCDC157, NARS1, DAD1, ABO, SNX2, ASL, BAMBI, SNW1, SMDT1, PSMA5, H2AC19, LRRC27, SERPINB1, TRIM31, APOL4, JUND, DIAPH2, LRRIQ3
Column: media-1.pdf-24-UQCR11

Genes (31): NAT14, HDGF, CIAO2B, SYS1, KIF2A, FAM149A, ECH1, THYN1, DPP7, CNFN, ACTR6, TLCD1, TRADD, SNF8, RNF5, CCDC60, KIF27, NCS1, MATCAP2, ORMDL2, MRPL40, BDH2, ALDH1L1, RWDD4, PSMB8, RALGPS2, HSPA1B, KCNE1, VWA3B, VCAN, TMEM258
Column: media-1.pdf-25-PDCD6

Genes (35): IPO4, ATP5MJ, MCRIP2, POLD3, IL20RA, TRAPPC2L, CCDC191, PSMB5, MRPL21, FXR1, ID2, TMEM219, CHCHD6, ATP5MK, CEP112, RILPL2, CYB5D1, KTN1, SVIL, AGTRAP, UBL5, PSIP1, GMPR2, TIMM10B, IRAK1BP1, BRD3OS, GET3, CRIP2, WDR49, FAM81A, PAIP2B, MTX2, LRRC43, COPS9, PIBF1
Column: media-1.pdf-26-NANS

Genes (33): PARP14, APH1B, EPCAM, ERICH5, LAMP3, HRK, REEP1, HIPK1, RPL26L1, NSUN7, CCDC184, CYB5R2, NMNAT2, SYAP1, HERC5, ARMH1, NDUFB4, SHROOM3, CLDN7, FKBP8, NUDT14, ETFB, TSPAN6, FOS, DNMT1, NDUFV2, SEM1, FCF1, TTC21A, HPF1, RSPH3, CCT2, TLE4
Column: media-1.pdf-27-MAPK15

Genes (33): TRMT112, DNTTIP1, RPL41, KAZN, BLOC1S1, C1QBP, TUBGCP2, NDUFS3, GET1, EIF1AY, KCNH3, CCDC89, GMPPB, ERGIC3, EPB41L4B, ATF3, DNAAF5, ARLN, PSMD4, C11orf58, HBB, COMT, SCCPDH, CD99, MT-ND4L, WDR19, KBTBD4, ARL6IP4, MX2, NAE1, IFITM2, TGS1, ABRAXAS1
Column: media-1.pdf-28-ICK

Genes (36): CLINT1, PROM1, LRRC4, GK, SNX3, CDH26, SEC62, CHLSN, FYB2, PIH1D1, SAMHD1, MMAB, MYG1, STRBP, TCEA2, GNA14, GFM2, IGFBP2, BBOX1, FNDC11, SPATA24, SLC47A2, HAX1, GADD45GIP1, SSRP1, C5orf15, AP4M1, PNMA1, EPN2, MGST3, LRP2BP, DNAH9, EFCAB12, RBM24, CCL28, NUB1
Column: media-1.pdf-29-TMEM121

Genes (33): SGSM3, NUDT4, SAT1, ATG9B, UCN3, PKN1, CCDC122, CHMP2A, ING2, USP18, DYNC1LI1, TUSC3, ZNF599, CBX5, IQCE, TTC21B, SELENOH, GDA, COMMD3, MTLN, COTL1, TP53BP1, SNRPA1, C8orf48, EFCAB7, TMPRSS2, SLFN13, SHOC2, PNLDC1, ACOT13, CYTH2, PMAIP1, DTX3
Column: media-1.pdf-30-NDUFB3

Genes (31): RND3, LYRM2, DYRK3, WDR93, COMMD8, TAGLN3, CYP27A1, ZNHIT1, HSP90AA1, ADA2, NFU1, SYNGAP1, CEP126, NDUFA12, DHX30, KNDC1, PRDX3, CEP41, TCP1, SURF1, WDR31, SIAH3, ZCWPW1, ANKRD65, FBXL13, AP3M2, MSH6, KRT18, CHCHD1, POMT2, METTL5
Column: media-1.pdf-31-XBP1

Genes (36): POLR2L, TSPAN19, PSMD9, PYURF, WDR45B, TRIM3, SAP18, LIMS1, DHFR, FSIP1, HYDIN, TNFRSF19, MRPL58, ST13, STIP1, INPP4B, PLAAT2, TTC16, YWHAE, AGBL4, APPL2, SRPK2, GEMIN6, DNAJC7, CTNNAL1, ALDH3B1, FSD1L, FAM177A1, GGCT, H1-10, HILPDA, OAS2, STING1, NT5C3A, ESD, TSPAN2
Column: media-1.pdf-32-MT-ATP6

Genes (35): PPM1G, PARD6A, SDHAF4, SF3B2, RABGAP1L, MISP3, ISCA1, ANG, SPAG17, SINHCAF, CENPF, IFT140, SNAPC4, CNIH3, DRC11, PEX39, LY6G5C, TMC4, CACNG4, C18orf32, DDAH2, ABHD6, TMC5, HMGN3, ABHD14A, CD38, CLU, LRGUK, GOSR1, DAPP1, ERLEC1, POLE3, CCT6B, RNF8, WDR90
Column: media-1.pdf-33-SLC2A12

Genes (31): DDX60, TDRP, MRPL20, ABITRAM, JPT2, UPF3A, UQCRB, TMEM125, TULP3, TTF1, MGAT5, DNAJC15, CCDC25, IQCH, RPAP3, TP73, FAM227B, PFN2, CCT7, MDK, SF3B4, MROH9, CCNDBP1, AK8, MSL3, NDUFB6, PTRHD1, RABL2B, ECI2, RNF6, IL13RA1
Column: media-1.pdf-34-DUSP19

Genes (29): IFT80, EGLN3, NASP, FIBP, COA6, RHPN1, GALK2, CEP97, ANKRD18A, HNRNPF, DOC2A, SELENBP1, SLPI, UBE2S, CLBA1, CITED4, SMIM8, IFITM3, CACYBP, CCDC102A, SLC23A1, TOMM34, TMCO1, CRYM, TAGLN2, DEK, RRAGD, GFER, CDC5L
Column: media-1.pdf-35-STK40

Genes (35): PDZK1IP1, HIKESHI, CERKL, STX18, SLC25A14, CFAP20DC, LRRC56, ZC2HC1A, BBS4, SVBP, GTF2A2, LARP6, TTC1, CFAP97D2, MDP1, COA5, KATNIP, CCDC40, CCDC187, MUCL1, SIX1, C9orf72, MICOS13, CDKL1, CCT5, RSPH10B, BICC1, NDUFB10, ISCU, PDE6B, CIMIP5, MID1IP1, ZNF232, DNAJC1, MRPL51
Column: media-1.pdf-36-ATL1

Genes (31): FBXO16, SIGIRR, PPP6R1, CCL14, PRPF6, PSMG1, DNAJC19, MXI1, SPART, MYL6, CYB5D2, IFNAR2, YEATS4, METAP2, POLR1C, ZNFX1, AKR1B10, LRRC45, DHRS7, TSPYL5, MAP3K2, TPD52L1, RBM23, MRPS7, CYB561, CD4, M6PR, CCDC91, NWD1, CISD3, COPS5
Column: media-1.pdf-37-EMC6

Genes (34): KLF10, SCARB2, CD151, ELL2, PFN1, HMGA1, NBEAL1, MED13L, CAPZA1, POGZ, SYNE2, RPS13, YIPF4, SSR2, CLIP1, KANSL1, PRKX, AHCYL1, BAZ2B, KDM7A, SF3B1, RBM5, HNRNPR, KHDC4, NPM1, USP34, GSPT1, TTC14, STON2, SELENOP, SIRAL2, PATJ, SERPINB5, TMEM33
Column: media-1.pdf-38-KIAA1109

Genes (37): TMEM167A, STEAP3, ITPRID2, CAPN2, RPS27A, ANKRD36C, INTS6, SYPL1, MYOF, MTUS1, ARHGEF12, SMARCC1, GPC1, RBM4, SLC6A14, ARRDC3, PABPC4, PLEC, ARHGAP21, MYH14, SLC38A1, PPM1L, ABRACL, EIF4A2, PCMTD1, S100A16, GPATCH2L, ANK3, ARHGAP5, EMC10, ADGRG7, KIAA1217, RPL17, JUP, SSR4, RPS17, PRNP
Column: media-1.pdf-39-MT1E

Genes (36): MPZL2, MIF, OTUD1, ZNF587, PTTG1IP, HNRNPAB, TUBA1C, JMJD1C, CHD9, PGAM1, C3orf52, RPS24, HNRNPU, CAND1, ERGIC2, EIF4G1, CHMP1B, RPL35, RPL24, ARL6IP5, SEPTIN2, AP2M1, TES, AGO3, SH3PXD2A, OGA, IER3, EIF1AX, RPL7A, SSR1, ERBIN, SPG7, KIDINS220, NPC2, UQCRH, UGCG
Column: media-1.pdf-40-MIB1

Genes (37): SRSF4, TENT5A, PALLD, GOLGA4, ZNF292, FABP5, GALNT4, PBX1, RPS23, SLK, KMT2C, CST3, PSD3, MMP10, CCPG1, TNFRSF21, ZKSCAN1, CFH, EEF1B2, ATP6V0E1, XIAP, WNT7B, ANKRD11, MT-CO3, RPL5, NAMPT, CPLANE1, TPM1, MT2A, MCL1, RPSA, HSD17B13, RPS2, PLEKHA1, BACE2, HMGCS1, UHMK1
Column: media-1.pdf-41-CNN2

Genes (36): SET, RNF13, RPL11, BIRC6, RPL23A, CD164, MUC4, FAT1, EIF3H, LYPD2, PNN, SERINC1, CXADR, CAV2, CD59, DENND11, RPS6, ATRX, NCOA4, USP22, GLTP, SORL1, B4GALT5, EIF4B, IKZF2, LRRN1, TKT, FOSB, LAPTM4B, KRT15, P4HB, MAT2A, MTSS1, ITGA3, STT3B, GLUL
Column: media-1.pdf-42-ALDH3A2

Genes (35): PCDH7, LNPEP, RPS16, PCSK7, GK5, NF1, EEF1G, PTPN3, EGFR, INSIG1, ARID1B, GCLC, KDM5B, PHF3, RPS18, MUC20, H3-3B, LAMB3, ITGA2, CNN3, CDK6, NHERF1, RPLP1, RPLP2, ASPH, ASAH1, PPP3CA, GSN, SYNCRIP, AFF4, CAP1, SLC22A16, ZBTB44, LEPROT, PTP4A2
Column: media-1.pdf-43-KCNQ1OT1

Genes (36): DHRS3, KLF3, PSAP, RPS15A, RPL27A, IFI16, SKIL, PPP1R14B, DSG2, RPL14, CFL1, CHD3, TM9SF3, ADGRG1, TUG1, TBL1XR1, VPS13C, B4GALT1, RDX, PDIA3, ANKRD50, PMEPA1, RPS10, AGL, IFNGR1, HP1BP3, NKTR, RPS14, RDH10, RPL3, EPPK1, CLTC, RPL13A, NACA, LPP, DYNC1H1
Column: media-1.pdf-44-PPIA

Genes (36): AHR, NFIB, CFD, DDIT4, RPS27L, CYP2S1, TUBB, RPL32, HIF1A, RPL4, RPL12, LIMA1, NFIA, KRT5, LITAF, CPD, CSDE1, EEF1D, NCKAP1, ITM2B, ADGRV1, MEIS2, CYP24A1, DDX3X, SEC11A, EIF2S3, RBP1, PABPC1, FN1, CCNI, PNISR, MUC16, F3, BZW1, RPS19, MT1X
Column: media-1.pdf-45-NUPR1

Genes (35): EIF3E, RACK1, LRATD1, ADAM9, GBP3, CTSD, ARPC5, HSPA5, RPL26, RPL15, BTG1, ARGLU1, MYH9, RPL10A, SOX4, LAMP2, BAG1, FAM3C, PTMS, ASH1L, FNDC3B, GPX2, TXNIP, MDM4, ALCAM, RPS15, TPM4, UBA52, RPL9, KLF5, CTNNB1, RPS9, WSB1, SLC38A2, SDC1
Column: media-1.pdf-46-ZNF207

Genes (35): PKM, RPL8, ABCA13, LDHA, SERINC2, ATP1B3, ETS2, CALR, GRN, APLP2, TMSB4X, RUNX1, RPL10, NFAT5, RPL29, RPL18, EEF2, AHNAK, RPS11, CD81, LMO4, RPS3A, SLC25A6, SQSTM1, TRAM1, EEF1A1, CD24, TMPRSS4, RPL23, CTSB, BHLHE40, RPL18A, N4BP2L2, ITGAV, IGFBP3
Column: media-1.pdf-47-RPL13

Genes (31): POLR2J3, RPL28, SERPINB3, AKR1C1, RPS3, RPS4X, ZFP36L1, FMO3, EPAS1, PRSS23, CCDC39, RPS5, ABLIM1, APP, ITGB1, SYT8, AHNAK2, LAMP1, HNRNPH1, SPON2, DGKH, AKR1C2, DDX17, PSCA, RPLP0, RPL7, S100A2, ACTG1, VMP1, GPNMB, HSPB1
Column: media-1.pdf-48-PERP

Genes (35): CFAP58, DRC8, CFAP73, DNALI1, CCDC40, LRRC74B, TTC29, CCDC146, DNAH2, DYDC2, CFAP43, RSPH1, DRC7, CFAP44, DNAH1, DNAJB13, DNAH3, DNAH12, CYB5D1, RSPH10B, DRC1, RSPH3, CFAP57, CFAP100, PPIL6, DRC5, DNAH6, NME5, CCDC39, DNAI3, DNAH7, DRC3, RSPH4A, DNAH10, DNAI4
Column: NIHPP2024.03.20.585965v1-supplement-2.pdf-2-Unnamed_0

Genes (44): CFAP68, CFAP65, RSPH10B2, MYCBP, CFAP53, CALM1, LRRC23, DLEC1, CFAP184, CFAP74, CFAP61, CFAP46, CCDC180, CFAP91, EFHB, SPAG6, CFAP47, CFAP77, CFAP20, CFAP70, CFAP95, LRGUK, ROPN1L, CFAP221, CFAP90, SPATA17, WDR93, CFAP52, VPS25, CFAP99, SPEF2, CFAP45, RSPH14, DNALI1, LRRC34, CFAP263, CFAP69, SAXO2, IQUB, CFAP54, SPA17, NME7, CFAP251, AK8
Column: NIHPP2024.03.20.585965v1-supplement-2.pdf-3-RSPH9

Genes (41): EFHC2, CFAP58, CFAP144, RIBC2, VCP, PACRG, CFAP141, ANKMY1, FAM47E, LRRC18, NQO1, PRKACA, CFAP276, RGS22, TMC4, PRKAR2A, SPACA9, CFAP161, UBXN11, CFAP96, EFHC1, ENO4, ARMH1, ANKEF1, EFCAB6, SAXO4, KIAA2012, AK9, STYXL1, CIMIP2B, SAMD15, SPAG8, MYCBPAP, CATIP, AK7, PIERCE1, CFAP299, MDH1B, CILK1, CFAP126, CFAP157
Column: NIHPP2024.03.20.585965v1-supplement-2.pdf-4-CFAP107

Paper: PMC10983967
